Paper: PMC11137110 (part 2 of 2)
Gene lists read by software from the paper's tables and supplementary files (Rummagene). Names were converted to human gene symbols, whatever the organism studied; row order is not kept.

Column: 41598_2024_63081_MOESM2_ESM.xlsx-DisGeNET-PDPN
Genes (6): ALK COL4A5 EGFR SLC2A10 SMUG1 VIM

Column: 41598_2024_63081_MOESM2_ESM.xlsx-PharmGKB-EGFR
Genes (133): ABCB1 ABCC10 ABCC2 ABCG2 ACSS2 AKT1 AKT2 APEX1 APLF ARFGEF3 ARHGAP26 ATAT1 ATIC AXIN2 BRCA1 BRIP1 C6orf15 C8orf34 CASP7 CD74 CDA CDSN CHRNA3 CMPK1 CTDP1 CXXC4 CYP24A1 CYP2A6 CYP2C8 CYP2D6 CYP3A4 CYP3A5 DCK DCTD DDX53 DHFR DOCK8 DPT DSCAM EIF3A EPHX1 ERCC1 ERCC2 ERCC3 ERCC4 ERCC5 ETS2 EXO1 FANCC FANCF FAS FASLG FOLR3 GGH GPX5 GSTM1 GSTP1 HELB HLA-C HSPA5 IKBKB IKBKE IL16 IL1B KDM4A MAD2L2 MAP3K1 MDM2 MLH1 MSH5 MTHFR MTOR MTR MUCL3 MUTYH NFKB1 NFKB2 NFKBIA NFKBIB NQO1 NR1H2 NRAS NT5C2 OR4D6 ORMDL1 PDZRN3 PIK3CA PLCB1 PMS2 POLA2 POLR2A PPP1R18 PRDX4 PRRC2A PTEN RAD51 RAF1 REL RELA RICTOR RRM1 SEMA3C SERPINA5 SERPINC1 SLC19A1 SLC22A2 SLC28A1 SLC28A2 SLC28A3 SLC29A3 SLC31A1 SLC47A1 SLCO1B1 SLCO1B3 SUMO4 TAB2 TAGAP TNF TNFAIP3 TYMS UBE2I UGT1A1 UGT1A9 WIF1 WNT5B WRN XBP1 XPA XPC XRCC1 XRCC3 XRCC4 XYLT2

Column: 41598_2024_63081_MOESM3_ESM.xlsx-TTD-FGFR1
Genes (9): ACACB AURKA AURKB INSR KDR MRC1 PDGFRB PPARG SLC47A1

Column: 41598_2024_63081_MOESM3_ESM.xlsx-DGIbd-SLC47A2
Genes (35): ACACB AMHR2 ATM CAPN10 CPA6 ERBB2 FMO5 HNF1B HRAS IDH1 KCNJ11 MTOR NBEA NR1I2 NRAS PIK3CA PPARA PRKAA1 PRKAA2 PRKAB1 PRKAB2 PRKAG1 PRKAG2 PRKAG3 PRPF31 PTEN SLC19A3 SLC22A1 SLC22A2 SLC22A3 SLC29A4 SLC2A2 SLC47A1 SP1 STK11

Column: 41598_2024_63081_MOESM3_ESM.xlsx-SwissTargetPrediction-HRH3
Genes (31): ADRA1A ADRA1B ADRA1D ADRA2A ADRA2B ADRA2C AOC3 CA1 CA2 CA9 DHFR F10 F2 HRH4 HTR1A HTR1B HTR1D HTR2A HTR2B HTR2C HTR3A HTR5A HTR6 HTR7 IDO1 NISCH NOS1 NOS2 NOS3 PLAU S100B

Column: 41598_2024_63081_MOESM3_ESM.xlsx-string-LEP
Genes (9): CYP17A1 IRS1 PLAT PRKAA2 SLC22A1 SLC2A4 SLC47A1 SLC47A2 STK11

Column: 41598_2024_63081_MOESM3_ESM.xlsx-CTD-AACS
Genes (815): AARS1 ABCB1 ABCB11 ABCB4 ABCB6 ABCB9 ABCC2 ABCC3 ABCC4 ABCC5 ABCC9 ABCG5 ABCG8 ABHD4 ABL1 ABLIM3 ACACA ACACB ACAT2 ACE2 ACHE ACLY ACMSD ACOT2 ACSL1 ACSM3 ACTA1 ACTA2 ACTN1 ADGRE1 ADH4 ADIPOQ ADIPOR1 AEN AGER AGRN AGRP AGT AHR AIFM1 AIFM2 AK3 AK4 AKT1 AKT2 AKT3 ALAS2 ALB ALDH18A1 ALDH1A1 ALDOA ALOX15 AMBP ANGPT1 ANGPTL4 ANGPTL8 APAF1 APEX1 APOA5 APOF APPL1 AQP7 ARFGAP3 ARFGEF2 ARG1 ARHGEF10 ARL1 ARPC5L ARRDC3 ASL ASNS ATF3 ATF4 ATF5 ATF6 ATM ATOSA ATP1A2 ATP1A3 ATP2A2 ATP5MC2 ATP6V0D2 ATR AURKB AVEN B2M BAD BAG1 BAX BCAR3 BCAT2 BCL2 BCL2L1 BCL6 BDNF BECN1 BHLHE40 BIRC5 BMAL1 BMF BNIP3 BPGM BRD2 BTG2 CACNA1D CANX CARS1 CASP1 CASP14 CASP3 CASP4 CASP5 CASP7 CASP8 CASQ1 CAT CBY1 CCDC38 CCDC77 CCDC90B CCL2 CCL24 CCL7 CCN2 CCNB1 CCNB2 CCNC CCND1 CCND2 CCNE1 CCNF CCNG1 CCNG2 CCR2 CD14 CD40LG CD52 CD63 CD74 CDC16 CDC20 CDC25A CDC25B CDC34 CDC42 CDIP1 CDK1 CDK2 CDK4 CDK5R1 CDK6 CDK7 CDK8 CDKN1A CDKN1B CEBPA CERS5 CFD CHEK1 CHEK2 CHUK CISH CKAP2 CLDN3 CMBL CNPPD1 COL4A1 CPT1A CPTP CREB1 CREB3L2 CREBRF CRELD2 CROT CRP CST3 CTDP1 CTDSP2 CTH CTNNB1 CTSC CTTN CTTNBP2NL CXCL1 CXCL13 CXCL2 CXCL8 CXCL9 CYBA CYBB CYP11A1 CYP17A1 CYP19A1 CYP1A1 CYP1A2 CYP1B1 CYP27A1 CYP27B1 CYP2E1 CYP3A4 CYP7A1 CYP7B1 CYP8B1 DAPK1 DCXR DDHD1 DDI2 DDIT3 DDIT4 DDIT4L DDX17 DDX24 DENR DEPTOR DFFA DGKA DHX37 DHX9 DIABLO DLAT DLGAP5 DMBT1 DMXL2 DNAJB9 DNM1L DNMBP DPEP1 DPP9 DUSP1 DUSP22 DUSP4 DUSP5 E2F4 ECH1 ECI1 EDA2R EDN1 EFNA1 EGR1 EIF1 EIF2AK3 EIF2S1 EIF2S2 EIF3C EIF4E EIF4EBP1 ELF4 ELK4 ELOVL6 EMB ENO2 ENTPD7 EP400 EPRS1 EQTN ERBB3 ERN1 ERO1A ESR1 ESR2 ESRRA FAAP20 FABP2 FABP3 FABP7 FAM149A FAM32A FAS FASN FBP1 FBXO22 FBXO30 FBXO32 FECH FGF1 FGR FICD FIS1 FKBP1A FLVCR2 FMO3 FN1 FOS FOXA2 FOXO1 FOXO3 FSHB FUT4 G0S2 G6PC1 G6PD GAD1 GADD45A GBE1 GBP1 GCG GCK GCKR GCLC GCLM GCNT3 GDF15 GFAP GHRL GHSR GIMD1 GLS GMPPB GMPR GNMT GOLPH3L GOT1 GPAM GPAT3 GPHN GPIHBP1 GPNMB GPR22 GPRIN3 GPT GSK3A GSK3B GSN GSPT1 GSR GSTA1 GSTM2 GSTP1 GYPA GYS1 H1-2 H2AX HAL HAMP HAVCR1 HEATR6 HEMGN HERC3 HERPUD1 HHEX HIF1A HMGB1 HMGCR HMOX1 HNF4A HNRNPK HOOK2 HRAS HRH2 HSPA5 HSPH1 HTATIP2 HYKK HYOU1 IARS1 ICAM1 IDI1 IFITM3 IFNA1 IFNG IGF1 IGF1R IGF2 IGF2R IGFBP1 IKBKB IL10 IL13 IL15RA IL17RB IL1B IL1RN IL33 IL6 INMT INS INSIG1 INSIG2 INSR IRF2BP2 IRF3 IRF5 IRF7 IRS1 IRS2 ISCU ITGB1 ITGB8 ITPR2 JKAMP JUN JUNB JUND KBTBD12 KEAP1 KLF15 KLF9 KLHL33 KRAS KRT19 KRT80 LAMC2 LARS1 LCE1D LCN2 LCORL LDLR LEAP2 LEP LHB LINGO3 LMCD1 LMNA LOX LPAR3 LPIN2 LSS LTN1 LURAP1L LYST MAFG MAGOHB MAN1A2 MAP1LC3B MAP2K3 MAP3K2 MAP3K7 MAP4K2 MAPK1 MAPK10 MAPK14 MAPK3 MAPK8 MAPK9 MCL1 MCM10 MCTP2 MDM2 ME1 MED29 MEF2A MEF2B MEF2C MEF2D METTL1 METTL22 MFN2 MFSD2A MGAT2 MID1IP1 MIMS1 MME MMP10 MMP14 MMP19 MMP2 MMP9 MOCOS MPO MRC1 MSC MSMO1 MT-CO1 MT1A MT1F MT1M MT2A MTDH MTOR MVD MX2 MYC MYD88 MYH6 MYH7 MYZAP NAGLU NAMPT NARS1 NCAPD2 NCF1 NCOA1 NEDD9 NFE2L1 NFE2L2 NFKB1 NFKB2 NFKBIA NIN NINJ1 NMUR1 NOCT NOD1 NOP58 NOS1 NOS2 NOS3 NOX4 NPHS1 NPPA NPY NQO1 NR0B2 NR1D1 NR1I2 NR1I3 NR3C1 NR4A1 NR4A2 NR4A3 NRAS NRF1 NTPCR NUPR1 OAT OGA OGG1 OLR1 ONECUT1 OPA1 ORAI3 OSGIN1 OTUB2 OTUD1 P2RX7 P4HB PANK1 PARP1 PCK1 PDE8A PDHA1 PDIA5 PDK1 PDK4 PDLIM1 PDLIM3 PDPK1 PDRG1 PDX1 PENK PER1 PFKFB1 PGM2 PHGDH PHKG1 PHLDA3 PIAS2 PIDD1 PIK3C3 PIK3CA PIK3CB PIK3CG PIK3R1 PILRA PIR PKLR PLA2G12A PLAAT2 PLAT PLD1 PLEKHB1 PLIN2 PLK2 PLPPR1 PLTP PMEPA1 PMM2 PNPLA3 PNPLA6 PODXL POLR3F POMC PON1 POU5F1 PPAN PPARA PPARG PPARGC1A PPFIBP1 PPM1D PPM1K PPP1R15A PPP1R3C PPP4R2 PRC1 PRDM1 PRDX2 PRKAA1 PRKAA2 PRKAB2 PRKAG2 PRKCA PRKCB PRKCZ PRL PSAT1 PTEN PTGFR PTGS2 PTPN1 PXMP4 PYCR1 PYGL RAB11A RAB33A RAB5A RAD51C RAF1 RBP4 RBP7 RD3L REG3G RELA RETN RFFL RGS2 RHD RHOBTB1 RICTOR RIPK1 RIPK2 RIPK3 RLF RNASEL RND1 RND3 RNF121 RO60 RPS6 RPS6KA2 RPS6KA5 RPS6KB1 RRM2 RRM2B RSL1D1 RTN3 RUNX1 RUNX2 RXRA SALL1 SARS1 SAT1 SBK1 SCAMP1 SCD SDF2L1 SDS SEC23B SEC62 SELENOP SEPHS2 SERPINC1 SERPINE1 SERTAD1 SESN1 SESN2 SETX SEZ6 SFN SGK1 SGK2 SH3BP5 SIAH2 SIK1 SIRT1 SIRT2 SIRT3 SIRT4 SIRT5 SIRT7 SIVA1 SKP2 SLC10A1 SLC10A2 SLC12A8 SLC15A1 SLC16A10 SLC16A6 SLC19A2 SLC19A3 SLC1A4 SLC22A1 SLC22A2 SLC22A3 SLC22A4 SLC22A5 SLC25A20 SLC25A37 SLC25A47 SLC29A4 SLC2A2 SLC2A4 SLC2A5 SLC3A2 SLC41A3 SLC46A3 SLC47A1 SLC47A2 SLC4A1 SLC6A6 SLC6A9 SLC7A1 SLC7A11 SLC7A5 SLCO1A2 SLCO2B1 SMAGP SNAI2 SOD1 SOD2 SON SORL1 SP1 SP3 SP4 SPSB1 SQSTM1 SRD5A3 SREBF1 SREBF2 SRM SRR SST ST3GAL2 STAR STK11 STRBP SULF2 SULT4A1 TAF15 TALDO1 TANC2 TAOK1 TBC1D4 TBCCD1 TBX3 TCEAL7 TCP11L2 TDO2 TELO2 TFAM TFE3 TFRC TGFB1 TH THRSP TIMM17B TIMP3 TIPARP TKFC TLR1 TLR2 TLR3 TLR4 TLR5 TLR6 TLR7 TLR8 TMEM140 TMEM71 TMOD4 TMPRSS2 TNF TNFAIP8 TNFRSF10A TNFRSF10B TNFRSF1A TNFRSF21 TNFRSF25 TNFRSF9 TNFSF12 TP53 TP53INP1 TPCN1 TRADD TRAF2 TRAF3 TRAF4 TRAFD1 TRIM21 TRIM39 TRPC1 TSKU TSPAN12 TXNIP TXNRD1 UAP1L1 UBE2B UBE2G2 UCP2 UGT2A3 ULK1 ULK2 UNKL USP3 VARS1 VDR VEGFA VEGFB VGLL4 VIM VNN1 VPS53 VSNL1 VWF WARS1 WWC2 XBP1 XPC XRCC1 YARS1 YPEL2 ZBTB16 ZBTB21 ZFP36

Column: 41598_2024_63081_MOESM4_ESM.xlsx-Sheet1-COVID-19
Genes (904): AAAS AASDHPPT ABAT ABHD10 ABHD2 ACAD9 ACO1 ACOD1 ACSL6 ACSS1 ACTR1B ACTR6 ADAMTS13 ADI1 ADRB3 AEN AGAP2 AGPAT3 AGPS ALDH5A1 ALG11 ALG3 ALMS1 ALX3 AMN ANAPC5 ANKIB1 ANKLE2 ANKRD11 ANKRD12 ANKRD17 ANO6 ANP32B AP1S2 AP3M1 AP3M2 AP4B1 AP4E1 APCS APOA4 APOL1 ARFGAP2 ARFGAP3 ARHGAP45 ARK2N ARL1 ARLN ARMC9 ARSL AS3MT ASB13 ASB4 ASIC1 ASPDH ATE1 ATP1A3 ATP5F1B ATP6AP1 ATP6V1D ATP6V1G1 ATXN7L3B BAZ1B BCAN BCDIN3D BET1 BLMH BLOC1S4 BLTP3A BMP15 BNIP1 BROX BSCL2 BST2 BTN1A1 C16orf82 C17orf75 C19orf44 C1orf21 C1orf50 C6orf132 CA5B CA7 CACNA1B CACNA2D1 CALML3 CAMK1G CAMSAP1 CAMSAP2 CAMTA1 CAPSL CBARP CCDC158 CCDC186 CCDC22 CCDC88C CCDC91 CCL24 CCL27 CCL4L1 CD2BP2 CDC123 CDC42EP3 CDCA7L CDH7 CDIPT CDK5RAP2 CELF4 CEMIP2 CEP112 CEP135 CEP43 CEP97 CERS2 CH25H CHCHD3 CHCHD4 CHM CHMP4A CHODL CHRNB2 CHRNE CHST8 CIAO2B CIB3 CISD3 CKLF CLASP2 CLEC5A CLN6 CLTRN CLYBL CMC1 CMC2 CMSS1 CMTR1 CNOT10 CNOT2 CNP CNTN2 CNTN3 COL9A1 COLGALT1 COPZ1 COX15 COX6A1 COX7A2L CPN1 CPN2 CPNE2 CPNE6 CPNE8 CRBN CRTAP CRYGD CRYZ CSTF1 CSTF2T CTDNEP1 CTF1 CWC27 CXCL6 CYB5B CYB5R1 CYP51A1 DAB1 DAZAP1 DCAF10 DCP2 DCPH1 DCPS DCST1 DDX47 DHODH DHRS7 DHX57 DHX58 DLK2 DNAJB9 DNAJC1 DNAJC11 DNAJC7 DNER DNPEP DPCD DPM3 DPYSL4 DUS3L DUSP14 DUSP16 DUSP3 DUSP5 DUSP9 DYM DYNC1LI2 DYNLT1 EAPP EBP ECI1 ECPAS EDF1 EID1 EIF2B3 EIF2S3 EIF4G2 ELFN1 ELMO2 ELOA ELOVL7 EMC2 EMC3 EMC8 EMILIN3 ENDOD1 ENOPH1 ENPP7 EPS15L1 ERH ERLEC1 ERMP1 ESYT1 EVX1 EXOSC10 EXOSC3 EXOSC6 EXOSC7 F13B F7 FADS2 FAM114A1 FAM117A FAM120C FAM131A FAM20B FAM241B FAR1 FASTKD5 FBF1 FBRSL1 FBXO30 FBXO6 FDXR FEV FKBP7 FMO5 FN3KRP FNDC5 FOCAD FOXB1 FOXH1 FOXK1 FOXS1 FPGT FRMD7 FRMPD4 FXR2 GABPB1 GABRG2 GABRR3 GAL3ST2 GAN GAS2L1 GBP2 GCHFR GDF1 GEMIN5 GET3 GFI1B GFRA4 GGTA1 GLCE GLIS2 GLOD4 GML GNAI3 GNAZ GNG2 GOLM2 GON4L GOSR1 GPAA1 GPBP1L1 GPC4 GPHN GRAMD1C GRID2 GRIN2A GRIN2C GRM5 GRPEL2 GTF2H3 GZMA H1-10 H2AC20 H2AC6 H2BC11 H2BC12 H3-3B HACL2 HAUS3 HBM HCN4 HDGFL2 HDHD5 HERPUD1 HGH1 HHATL HIBCH HNRNPLL HOMER1 HR HRH4 HRK HS2ST1 HS3ST4 HS6ST3 HTATSF1 HUNK ICAM3 IDH3A IER5 IFI35 IFI44 IFI44L IFNL4 IGH IGSF21 IL17RE IL19 IL1RAPL1 IL25 IL26 IL2RG IL31RA IMPDH1 INO80 IP6K2 IPO11 IQGAP2 ISG20 ISOC1 ITIH1 ITIH2 ITPR2 IVD IZUMO1R JAGN1 JAKMIP1 JOSD1 KARS1 KAT6B KCNB2 KCNC3 KCNC4 KCNH4 KCNK13 KCNQ4 KDM3B KHDRBS3 KIAA0232 KIF13B KIF5C KIF9 KIFAP3 KIR2DL4 KIR2DS4 KIR3DL2 KLC4 KLF3 KLHDC2 KLHDC3 KLHL18 KLHL40 KLRC2 KPNA5 KRT31 KTN1 L3MBTL2 LAMTOR2 LARP1 LCE2A LLPH LMAN2 LNX2 LOC102723407 LOC102724971 LPA LRP10 LRP11 LRP2 LRRC41 LRRC47 LRRC49 LRRC8D LSM14B LYPD4 LYSMD2 LZIC MACO1 MACROH2A2 MAGEE1 MAGI1 MAK16 MAMSTR MAN2B2 MARCHF5 MBTPS1 MCAT MCFD2 MCMBP MED13L MED25 MFAP1 MGAT1 MICU2 MIOX MKLN1 MLLT6 MLXIP MMGT1 MMP24 MOCS2 MON1B MRM3 MRPL14 MRPL50 MRPS24 MRPS27 MRPS28 MT-CO1 MT-CO2 MT-CYB MTARC1 MTCH1 MTFR1L MTMR1 MUC7 MYDGF MYH7 MYL1 MYL7 MYO5A MYOZ3 NAA35 NAA50 NAPA NARS2 NAXD NBEA NCLN NCOA7 NDUFA2 NDUFA5 NDUFA6 NDUFB3 NDUFB4 NDUFB9 NEFM NEMF NENF NEU4 NFX1 NHLRC2 NIP7 NIPA1 NIPSNAP2 NKAIN2 NKAP NKX2-5 NLRP2 NLRP6 NOSIP NPHP1 NPTXR NPY4R NSFL1C NSG1 NSRP1 NT5C NTN3 NTPCR NUDCD2 NUDT19 NUP214 NUP50 NUP54 NXT1 NYAP2 OARD1 OASL OBSL1 ODR4 OPN1SW OR10H2 OR10H3 OR10H4 OR10P1 OR1D2 ORC3 ORC4 ORM2 OSBPL11 OSBPL2 OSGEP OSR2 OXCT1 OXCT2 OXR1 P2RX3 PACC1 PALM2AKAP2 PAX4 PCDH19 PCDHAC2 PCMTD1 PDE12 PDE4A PDRG1 PDXDC1 PEX1 PEX10 PEX12 PFDN2 PFDN4 PGAP2 PHACTR4 PHF23 PHLDB3 PI4K2A PIGK PIGQ PIGY PIKFYVE PIP4P1 PIP4P2 PIP5K1C PIPOX PITPNB PKP4 PLEKHA5 PLGRKT PLRG1 PLXNA4 PLXND1 PMPCB POGLUT2 POLG POLR2B POMGNT1 POMT1 POTEF PPID PPP1R3F PQBP1 PRAC1 PRKAR2A PRKAR2B PRKCG PRM3 PRPF40A PRRC1 PRRC2B PRSS56 PRXL2A PSMF1 PSMG1 PTCD3 PTCH2 PTDSS1 PTPMT1 PTPN18 PTRHD1 PUDP PURA PWP2 PYROXD1 R3HDM2 RAB10 RAB11FIP5 RAB18 RAB1B RAB21 RAB3GAP2 RAB6A RABGAP1 RABGAP1L RAD54L2 RALGAPA1 RAPGEF2 RASGRP1 RASSF4 RBM26 RC3H1 RC3H2 REG3G REPIN1 RETREG3 RFT1 RFX4 RIMBP2 RMDN3 RMND5A RNASEH2C RNF20 RPL37A RPP14 RRAGC RRH RSPH1 RSPH3 RTBDN RTN4RL1 RUBCN SAE1 SAMD8 SAMM50 SAMTOR SAP18 SARDH SARS1 SAYSD1 SCAF11 SCAF8 SCAMP2 SCCPDH SCG3 SCN5A SCO1 SCRT1 SDK2 SDS SEC23A SEC31A SECTM1 SELENOF SELENON SENP7 SEPTIN10 SEPTIN11 SEPTIN2 SEPTIN6 SEPTIN7 SEPTIN8 SERHL2 SERPINA6 SERPINF2 SETD6 SF3A1 SGMS2 SH2B2 SH3BGRL SH3GL1 SHFL SHISA9 SHPK SHTN1 SIGLEC8 SIPA1L2 SIVA1 SLAIN2 SLC12A3 SLC12A9 SLC13A1 SLC14A2 SLC16A6 SLC17A4 SLC17A7 SLC18B1 SLC19A2 SLC22A12 SLC22A4 SLC22A6 SLC22A7 SLC22A8 SLC25A52 SLC25A6 SLC27A1 SLC27A4 SLC27A5 SLC30A10 SLC34A3 SLC35B4 SLC35F1 SLC35G1 SLC43A2 SLC45A1 SLC5A10 SLC6A15 SLC6A19 SLC6A20 SLC7A14 SLITRK4 SLTM SLU7 SMN1 SNAP29 SNAP91 SNIP1 SNRNP200 SNRPB SNRPD2 SNRPF SNTB1 SNX1 SNX12 SNX15 SNX19 SNX27 SNX4 SNX6 SOX3 SOX8 SPACA6 SPACA9 SPATA2L SPATA6 SPECC1L SPG11 SPG21 SPIC SPICE1 SPIRE1 SPNS1 SPSB4 SQOR SRSF9 SSR3 STAM2 STBD1 STK25 STOX2 STRADB STRIP1 STT3B STX1B STX5 STX7 STXBP5 SUCLG1 SUGT1 SUN1 SURF1 SYCP1 SYNJ1 SYT11 SZRD1 TAC4 TAF7L TAGLN3 TANC2 TBC1D15 TBC1D23 TBCB TBL2 TCEA1 TCEAL9 TCF23 TCF25 THEM5 THOC2 THRSP THTPA TIMM10 TIMM13 TIMM17A TIMM29 TIMM8B TJAP1 TLCD4 TLX2 TMED1 TMEM11 TMEM123 TMEM140 TMEM151A TMEM164 TMEM165 TMEM168 TMEM170A TMEM170B TMEM179B TMEM237 TMEM256 TMEM35B TMEM59 TMEM65 TMEM68 TMEM70 TMEM72 TMTC3 TMX2 TNFRSF13B TNNI1 TNRC18 TOB2 TOMM20 TOMM5 TP53INP2 TPCN2 TPH2 TRAM1 TRAM2 TRAPPC2L TRAPPC8 TRDN TRIM32 TRIM69 TRIR TRMT1 TRMT10C TRPM4 TRPM5 TSGA10 TSHB TSTD1 TUBGCP2 TUBGCP4 TUT7 TWF2 TXNDC11 TXNL4A TYW1 UBA2 UBAP1 UBE2G2 UBE2Q1 UBL3 UEVLD UFC1 UFD1 UGT2A1 UGT2A2 UNC119 UPK1B UQCC4 UQCRQ URB1 USE1 USO1 UTP18 UXS1 UXT VAMP4 VAMP8 VDAC3 VIPAS39 VNN1 VPS13D VPS18 VPS26C VPS33A VPS33B VPS35L VPS39 VTI1B VWA5B2 WASHC2A WASHC3 WASHC4 WASHC5 WBP2 WDR18 WDR36 WDR44 WDR82 WIPF2 WIPI2 XCR1 YARS1 YARS2 YIPF5 YJU2 ZBTB2 ZBTB32 ZBTB35 ZC3H11A ZC3H15 ZC3H7B ZC3HAV1L ZCCHC3 ZCCHC8 ZDBF2 ZER1 ZFP62 ZFP91 ZGLP1 ZIC5 ZNF135 ZNF16 ZNF236 ZNF257 ZNF266 ZNF274 ZNF326 ZNF410 ZNF415 ZNF426 ZNF469 ZNF496 ZNF503 ZNF561 ZNF675 ZNF699 ZNRF1 ZSCAN12

Column: 41598_2024_63081_MOESM4_ESM.xlsx-Sheet1-Metformin_LUAD
Genes (13): ACACB AURKB CYP17A1 HRAS PRKAA2 PRKAB2 PRKAG2 SLC19A3 SLC22A1 SLC22A3 SLC29A4 SLC2A2 SLC47A1

Column: 41598_2024_63081_MOESM4_ESM.xlsx-Sheet1-Metformin_LUAD_COVID-19
Genes (20): ATM INSR IRS1 LEP MRC1 MTOR NOS1 NOS2 NOS3 NR1I2 NRAS PIK3CA PLAT PPARA PRKAA1 PTEN SLC22A2 SLC2A4 SP1 STK11

Column: 41598_2024_63081_MOESM5_ESM.xlsx-MF-geneID
Genes (19): ATM INSR IRS1 LEP MRC1 MTOR NOS1 NOS3 NR1I2 NRAS PIK3CA PLAT PPARA PRKAA1 PTEN SLC22A2 SLC2A4 SP1 STK11
